Paper: PMC10592454
Source: Rummagene, which extracts columns of genes from supplementary tables. Genes are given as human symbols even where the study used another organism, and not in the table's order.

Column: NIHMS1912796-supplement-3.xlsx-TableS2A-ensembl_gene_id; NIHMS1912796-supplement-3.xlsx-TableS2A-gene_name
Caption: known DUX4 targets being translated at increasing levels throughout the time course (Figure 2B; **Table S2A**)
Genes (170): MYO10, RYK, PDE1C, CDH11, DENND5A, ATF4, PI4KB, PCDH10, BTF3, ANKIB1, RPL23, DOCK5, HIPK2, SNX5, KMT2C, CHML, RPL14, RC3H2, PRKD3, KANSL3, TAF1, RDH14, NKAPD1, NSD2, ZSCAN9, PLK2, SPATS2L, ANTXR1, ZDHHC7, C1S, ZHX1, UNC13B, TDRD3, OSBPL6, ABL2, DCLRE1B, FTL, EPHA4, BICC1, TICAM2, MTMR3, HECW2, USP13, CTNND1, BCL2L2-PABPN1, PDLIM5, ASAP1, OGFRL1, RPS11, NOP56, GFPT2, MED1, ARFGEF2, CAST, ZFAND4, RPL6, BICD1, SLC9A1, ATP8B2, MYO5A, STAT2, ADK, MAP4, ERBIN, ZNF45, LRP6, SIPA1L1, DLC1, PDZD8, NRDC, TMEM185A, RACK1, PRDM2, SMURF2, HAUS4, SGK1, ZBTB44, SLC40A1, ACAP2, OGT, OPTN, TTC33, WSB1, TSC22D1, THADA, RPL4, UBE2E3, ELK3, DEAF1, RSRP1, DIXDC1, PSD3, DCBLD2, LPAR1, NT5C1B-RDH14, ZFP36, BACE1, PLXNA2, ARHGEF7, RALGAPB, NVL, ZNF551, MTMR14, TRIO, RAF1, WNK1, IER3, CHSY1, DYM, RAB13, APPL2, NPHP3, NDUFC2-KCTD14, SLC8A1, RALBP1, PPIB, TUBB4B, ELK4, DAAM2, DDX42, ZNF622, ABLIM3, FAT1, ZKSCAN5, RAPGEF2, MORC4, NSD1, VEGFC, RPS18, RCC1, TPT1, MAST4, ELP6, BRD4, SH3KBP1, ZC3H11A, TGFB2, EXT1, TXNRD2, AFF4, TSR1, RPL3, APBB2, MICAL2, RPL7A, WNT5A, BPGM, CAPN2, RPL37A, SLC20A1, NCOR2, FARP1, PABPN1, NFATC3, NFAT5, RC3H1, NR2C2, RPS17, WDFY3, PCNX1, MEX3C, ZNF217, RPL10A, DDR2, IVNS1ABP, SLIT2, ERRFI1, ALAS1, ARHGEF12, RNF13

Column: NIHMS1912796-supplement-4.xlsx-TableS3A-gene_name
Caption: = 96 at 14 h that are unique to NMD targets as differentially expressed (**Table S3A**)
Genes (618): KYAT3, SDHAF2, EIF3M, PARK7, LRRFIP2, UBAP2L, PARD3, OS9, TLN1, DIABLO, LAMP2, KANSL1L, SMC4, TRIM55, MACF1, KDM2A, IDH3B, ITGA1, CPLANE1, ZC3H18, CLASRP, SRSF3, NNMT, VPS13B, KLF6, NUP98, MYL12A, PICALM, BCCIP, MED15, CAV1, PALM2AKAP2, HMGA1, CHRNA1, TUBA1B, NUP107, CAB39L, PDLIM5, NFXL1, HERC4, RSRC2, BUD31, PTTG1, PRDX3, PPARD, TPM1, GPR39, RAB5A, POLR2B, DLC1, PFDN5, ATP5PB, RYK, DPYD, ZBTB24, ARFGEF1, MORF4L2, ERGIC3, MYOF, PTGES3, STARD9, G6PD, FLNA, HSPB1, RHOBTB1, RPL13, PDLIM7, SACS, NAA10, PEA15, RTKN2, JADE1, ZFP36L1, KLHL28, PDLIM3, ZKSCAN5, C11orf24, DDX17, SRP54, PTBP3, ACACA, PAICS, FNTA, SF3B3, GPI, IKBIP, MCM3AP, AMACR, MSN, PTRH2, MYH9, VDAC1, GCFC2, RPS6, RTTN, ARPC5L, ASPM, YIPF5, PCDHGA4, EIF4G1, G3BP1, XRCC6, SYNPO2, MAGI3, CORO7-PAM16, RBM7, ERH, ITGB1, SAV1, RPL10A, SKIC3, MPHOSPH8, EMD, ITSN1, RBBP7, NUB1, GTF2H5, SETX, ZNF26, HDLBP, TSC22D1, ADK, CSNK1A1, SFPQ, DDX39B, CAPZB, PDIA3, DIXDC1, ZNF644, CNTLN, ACTR3, RUNX2, YES1, STUB1, ANKRD11, KATNAL1, EIF4A1, PALLD, YIPF3, YWHAH, TUBB6, VPS33A, NACA, RPL11, GBF1, HYCC1, CHD6, FBXO42, APBB2, RAD54B, CCNL2, PTPN12, H2BC15, ACSL4, TRAPPC3, RTN4, SF3B1, FAM53C, PTGR1, CDKN2C, NAP1L1, PGK1, CDH2, TCF12, MAPKAP1, FAM120C, DOCK7, KIF23, PCBP2, EIF3L, TMSB4X, HOXB6, TMPO, FN1, BIRC6, AK6, CAPZA1, NEXN, DIAPH2, VPS53, CSRP1, CDC37, CFLAR, ADM, NASP, FARS2, S100A6, ATXN2, GTF2F2, ZFC3H1, MAP4, SNRPB, RECQL, ZC3H11A, SEC13, HK1, WAC, INTS6, ANKRD1, PTTG1IP, RNGTT, ACTB, AQR, MT1E, CWC27, HSPA8, EP400, PPP4C, NDUFS1, LGALS1, HDAC3, SCYL1, SPARC, ACTG1, PABPN1, CDK1, RRM2, FLNB, SNRPD3, CHD4, SLC16A3, FARP2, TMED2, ATOX1, DHX9, HMG20B, TPX2, LAMP1, SMG6, SEC31A, MGAT2, VHL, NPHP3, ATF6, COL5A1, ARPC3, HECW2, PLIN3, ACTN4, TMED9, VMP1, HNRNPC, RPS27L, IVNS1ABP, SEC62, SYNE1, ZNF451, COPA, CALM3, HSP90AA1, GSN, ALG11, VDAC3, CEP76, HAPSTR1, BBS7, WDR33, TAF9, STAU1, LRRC17, SLC25A3, COX7A2, RGS4, ZNF655, MFSD11, PSD3, MYF6, RPTOR, ANXA6, ATL2, SMAGP, EIF5A, STRAP, RFWD3, FSTL1, NT5C1B-RDH14, CIRBP, TUBB, KHDRBS1, PLAU, DNAJB6, SEC22B, TMSB10, PDE1C, TRRAP, SRSF10, CSNK1D, ASXL1, TRA2B, BCL2L13, WDR1, COL1A2, PLOD2, PHB1, ANXA5, SSRP1, DDX5, CBX3, YWHAG, PTPN23, ACTR1A, PKM, CTNNA1, NUP160, PLOD3, FKBP5, TRA2A, ARPC5, UPF2, ESD, MXRA7, GALNT1, GOPC, NT5E, ATP9B, BRIP1, FKBP8, KHSRP, CD44, SMNDC1, ASNSD1, CNBP, TUT7, ING4, NUCKS1, MTHFD1L, ADH5, PDCD10, RPS19, EEF2, THRAP3, ENO1, ZNF668, CRLS1, HINT1, TUBA4A, NBAS, TAX1BP1, SRCAP, KPNA2, HNRNPA2B1, RBM14-RBM4, DSEL, MDM2, FNBP4, BPGM, KDM5B, RPS12, PHF20L1, PRR4, PSEN1, CTNNB1, PDIA5, THOC5, TOP2A, COL6A2, KDM4C, YJU2B, EEF1B2, NREP, RHEB, G2E3, HERC2, TGFBI, TXNRD1, PML, GFPT2, INTS4, RPS2, PIK3C3, IFI6, THADA, EXOSC7, SLC20A1, NUP88, MRPL52, CRYZL1, JMJD1C, YAP1, CUL4A, ANKRD50, MYL9, DLD, TPM3, CANX, BUB1, BCL7C, SCAMP4, PCDH9, PNP, ALPL, PTP4A1, HSPA4, NDUFS4, NSD1, KIFC1, PSPC1, LMO7, SND1, PRMT1, BICD1, NEMF, THBS1, ENY2, GAPDH, RPL30, USP38, PI4KB, UHRF2, ZNF268, NECTIN3, STARD13, STX6, NOP2, SYVN1, SRSF5, FBXO28, PTCHD4, VIRMA, CCBE1, HSPE1-MOB4, PPFIBP1, ANKRD28, ALMS1, DDX39A, DST, SPG7, ENAH, ILK, EIF6, KMT5B, MDC1, ZZZ3, ST8SIA4, UAP1, DIAPH3, RBBP6, SEC23IP, SF3B4, AP3S2, SERPINE1, AP3B1, ZNF292, KLHL7, CDK4, TMBIM6, LCOR, RHOC, TAGLN2, DOCK10, LMAN1, LUC7L, RPL38, RTN3, EIF4E2, UQCRFS1, LAMTOR4, RHOA, POLR1D, MACROD1, LAMB1, ELF2, TOR1AIP2, RBPMS, EFEMP1, CDKN2AIP, MYO10, HIF1A, PDSS2, FAT4, RRM1, SRSF6, ASCC3, MCM7, EPB41L2, CALM2, FUS, EIF4G2, NUMB, PSPH, MZT2B, TAGLN, PPP1R12A, TDP1, RACK1, VCAN, FAM13A, GOLT1B, ABCC5, ARMH3, ANXA2, PSME3, RPS14, MTHFD1, HNRNPH3, FARP1, EIF4A2, SLC2A1, RPN2, RAPH1, LSM3, NAV3, POLR2F, ZYX, MCM8, PSMB2, TARS3, TFDP1, FUT8, EVA1A, CDKAL1, CDC23, SDCBP, TM9SF2, AP2A1, CAPN2, NUCLEOLIN, CD151, ACTR2, SNX5, TUBB4B, PMPCA, GLCE, BCAT1, KARS1, POSTN, NLRP1, IFI27L2, TIPARP, PDHA1, EIF3G, RPLP2, MEA1, FMN2, SNRPB2, RAN, NBR1, GPBP1L1, PXDN, CSTF3, ZFYVE21, HECTD4, EIF2S3, NISCH, RBM39, ALDOA, ZBTB38, KDM4B, SRGN, GLB1, SHC1, CORO1C, RGMB, CCDC32, DEK, CLCN3, IFT25, PRRG1, USP4, BNIP3, ANKLE2, TPT1, STMN1, CD274, DDAH1, EPHA4, ILF3, LRP4, POMP, LAMTOR5, ABCB8, AHNAK2, SDAD1, NET1, APAF1, ALDH1A1, RPS3, SCP2, YWHAE, ACAP2, MMP2, SUPT20H, GPATCH2, COL1A1, POLH, ZMYM6, PCGF5, POLA1, HNMT, EXOSC10, NRP1, ASPH, RPS24, MYL6, MCL1, RBMXL1, TPM2, CNNM2, TBC1D15, VCL, DAAM2, CAV2, DIDO1, PELO, OXR1, S100A16, PDZD11, EPHA7, SNAPC4, EDF1, COG3, ENPP1, RPAP3, DYNC2H1, RAB1B, APP, RBMX, SH3GL1
